Gene lists read by software from the paper's tables and supplementary files (Rummagene). Names were converted to human gene symbols, whatever the organism studied; row order is not kept.

Genes (655): NFKB2, HOXA3, NPAS1, CEBPB, ZNF174, TGIF2, NFIL3, FOXC2, CARF, TFE3, ZNF37A, NR2C2, PPARD, TBX10, PGR, MECOM, GABPA, ONECUT2, NFATC3, MEF2D, ELF5, GLI3, STAT5A, TBX5, SOX2, TEAD2, NR1I2, PAX2, NR2F2, NR2F6, RREB1, NR3C2, HSFX1, IRF3, WT1, ZNF217, SNAI3, RORA, ESRRA, SIX1, MSC, NR6A1, RXRB, TAL1, CEBPG, CDX1, ZBTB24, OTX1, FOXO3, FOXL2, DMRTB1, RHOXF1, ZBTB7B, SOX17, ZNF835, TBX21, ONECUT3, EGR3, FOXF2, HOXB2, SPDEF, RELB, MYT1, PITX3, USF2, STAT5B, ZNF649, THAP1, NRF1, FOXN2, ESR1, RFX8, IKZF5, SREBF2, ZNF383, ZHX1, IKZF2, NR2E1, OLIG2, ELF4, RFX1, FOXJ1, GATA3, CREBRF, POU2F1, MLX, HELT, GATA6, ETV6, POU6F2, CREM, ZKSCAN3, FOXD4L1, HLF, NR5A1, RUNX1, ERF, NEUROG1, ERG, NR4A1, STAT1, ZNF215, FOXI3, TLX1, HOXC5, ETV1, ZNF628, HOXD10, MITF, RXRA, HOXA7, EBF1, FOXK1, HOXA13, HOXC8, POU2F3, MGA, BHLHE40, HSFX2, ASCL3, ASCL4, HOXB8, IRF9, FOXN4, NFIA, RUNX3, NR1H2, FOXJ3, MSGN1, SOX9, TCF19, ZNF91, IRF7, FOXH1, FOXA2, PAX6, SREBF1, PRDM2, EGR1, DMRTA2, ZNF567, MAFK, NR2E3, RARG, ZNF93, RFX6, NR1D1, NR4A3, CREB1, ZBTB17, ZNF382, FEZF1, TP63, KLF1, FOXK2, CEBPE, AFF3, FOXB1, TFCP2, NFATC1, MEF2A, FOXS1, ZIC2, BARX2, LHX6, FOXL1, IRF5, MECP2, SP3, HOXA2, EOMES, POU3F1, NR3C1, ZSCAN26, BCL6, ZNF362, CREBZF, FOXO4, SOX1, ELF1, IRF6, ZNF704, RELA, MAX, HOXA5, MYBL1, RXRG, STAT2, ZNF90, BACH1, SIX4, POU5F2, ZNF366, ELF3, NFXL1, TEF, ZBTB16, KLF7, TBR1, GSC2, BARHL2, TEAD4, NPAS2, FOXD4L6, NR1D2, HSF1, ZNFX1, NFYB, ZKSCAN5, FOXD4L3, NR2F1, ZGPAT, TCF15, JDP2, FLI1, SPI1, E2F5, HOXB9, TEAD1, ZNF618, MEOX1, HIC1, FOXA1, NEUROG3, MAFB, TBX20, ZNF613, HOXC9, ELK1, E4F1, CREBL2, TP73, ZBTB48, TBX15, KLF3, JUN, MYC, MNT, ZNF281, SIX2, PITX2, EVX1, REL, SOX18, EBF4, MYCL, ATF6, SOX15, EBF2, ZEB1, MYF6, IRF4, ZNF660, CREB3L4, POU2F2, BMAL2, FOXO1, KLF10, ZNF692, ZNF581, ATF6B, PITX1, BARX1, PROX1, FOXA3, LHX1, CSRNP3, PBX4, RARA, SPZ1, NFIC, DLX6, NEUROD2, MAZ, KLF4, NR1I3, GSX2, ZNF763, HIF1A, NANOG, ZIC1, AR, TBX18, ZNF117, STAT3, CREB3L1, FOXO6, IRF8, LBX1, AHR, FOXB2, FOS, ZHX3, DLX4, SOX7, POU6F1, FOXD4L5, TFDP2, ZNF395, CEBPA, SOX5, SMAD2, ZNF667, ETV7, GMEB1, CREB3L2, IKZF1, ZNF683, NFATC2, ELK4, DDIT3, JUNB, ASCL2, SIM1, ETV3, LEF1, NFYC, PKNOX1, CLOCK, SOX30, DMRTC1, GTF2I, FOXN3, SOX4, HNF1A, ATF1, FOSB, ONECUT1, FOXQ1, ZBTB14, ZBTB7A, PRDM5, HOXC13, FOXP4, FOXR1, DBP, TLX3, HOXB6, FOXD2, HNF1B, PPARA, TEAD3, DMTF1, FOXD4, TFAP2E, SOX13, PAX7, BCL11A, ZNF175, KLF5, NFX1, RARB, MAFA, ATF4, SOX21, POU4F3, SNAI1, GFI1, FOXP2, GATA5, NFIX, CREB3L3, ATF3, HEY2, DMRTC1B, ZSCAN10, FOXD1, FOXE3, BMAL1, CREB3, CDX2, BATF2, E2F7, RBPJ, CEBPD, HEYL, MAFF, ZFP42, OTX2, ELK3, SPIB, KLF17, THRB, PAX8, ATF5, KLF9, SPIC, DMRT1, FOXO3B, SP4, STAT4, ZNF746, SCRT1, HOXA4, GATA2, MYPOP, PURA, TFCP2L1, ZBTB38, HSF2, ZNF350, ZNF322, HNF4A, FOXN1, ELF2, ZNF710, ESR2, TCF7L1, USF1, MYCN, PRDM1, RFX5, SOX10, HEY1, ZNF296, E2F1, FOXG1, ZFHX3, ZNF497, HOXD8, HOXD9, ETV5, KLF12, PBX3, ETV3L, DMBX1, TRPS1, MAFG, FOXF1, MTF1, ZNF33A, TFAP2C, EHF, ZNF212, HSFY1, E2F8, ETS1, ZNF148, POU1F1, ZNF671, HOXA9, TBX19, GRHL2, PRRX2, HSF5, BCL11B, GTF2IRD1, ZNF263, ASCL5, ALX1, NR5A2, NRL, BATF, IKZF3, PLAG1, FOXI2, HOXD3, EPAS1, CDX4, ZNF524, STAT6, HOXB3, HOXA6, HOXB4, RORC, E2F6, MYT1L, MYOG, NFE2L1, ATOH8, MEF2B, TWIST1, ZNF865, NR4A2, ZNF219, KLF15, CTCF, HOXC6, POU5F1B, PAX5, ETV4, MYRF, SRF, FOXP3, ZNF35, DMRT3, PBX1, POU3F3, TP53, TBX2, ZNF783, MYOD1, ZNF691, FOXI1, TFDP3, PPARG, TBX1, KLF11, IKZF4, CRX, HSFY2, ASCL1, PHOX2A, TCF4, VSX1, TBX22, ZNF707, CSRNP2, ZFP37, POU5F1, ZIC3, HOXB5, TFAP2D, ATOH1, ZNF367, VDR, FOXE1, FOXC1, NFIB, ALX4, DMRTC2, BATF3, TCF7L2, JUND, GLI2, NOBOX, HNF4G, DMRT2, NR1H3, ZNF821, RBPJL, MAF, MEOX2, REST, PLAGL2, FOSL2, ZNF92, XBP1, NFYA, EGR2, HIF3A, INSM1, TLX2, TFEB, FOXP1, FEV, ARNT2, RFX4, ZNF501, RORB, GATA1, KLF16, MESP1, FOXD4L4, BACH2, EBF3, MZF1, HOXD4, ATF7, MESP2, LMX1B, ZNF639, THRA, SIM2, PURB, RFX7, NFE2, ZNF358, TBX4, EGR4, HSF4, ARNT, NFATC4, SOX11, SP1, SMAD3, POU3F2, YY1, HES6, NFE2L2, HINFP, POU4F1, CREB5, PAX3, DLX3, MYRFL, NFE2L3, SMAD4, PAX9, POU3F4, PDX1, FOXJ2, TGIF1, PAX1, SOX8, ZNF268, FOXR2, VAX1, E2F4, TFAP2A, E2F2, ATF2, UBP1, IRF1, ZNF740, TCFL5, IRF2, CSRNP1, GATA4, MEF2C, TCF12, SMAD1, DLX2, HOXD13, NFKB1, DMRTA1, ZNF662, TBX3, ZBTB25, MLXIPL, ZNF438, ETS2, NR2C1, POU4F2, ZNF564, TBX6, SRY, RFX2, GCM1, PBX2, HOXB7, ZNF133, VAX2, HOXC4, E2F3, RUNX2, SLC2A4RG, INSM2, KLF2, ESRRG, RFX3, NEUROD1, NR1H4, TFDP1, TFAP2B, GBX2, ESRRB, NFAT5, FOXD3, TCF3, FOSL1, FOXM1, ETV2, SOX6, DACH1
Column: 13059_2021_2589_MOESM7_ESM.csv--gene; 13059_2021_2589_MOESM3_ESM.csv--gene
Caption: genes with relatively conserved correlations with ACE2 across all studies. The top genes include MYO**7**  Additional file 7: Table S6. The association between ACE2 and transcription factors, measured by the t statistics from mix-effect models that controls for study differences

Paper: PMC8743438
